Paper: PMC11391647
Source: Rummagene, which extracts columns of genes from supplementary tables. Genes are given as human symbols even where the study used another organism, and not in the table's order.

Column: 13148_2024_1726_MOESM3_ESM.xls-Phase_I_hyper-DhMRs-Unnamed_7
Genes (287): PIP4K2A, LTBP2, GNAL, LRIG1, TMEM108, TRAF3IP2, GALM, FMNL2, HDGFL1, SFRP1, CHD6, OTOL1, GRAMD2B, PRR16, OCM2, PDGFC, ARL8B, APOB, DYRK1A, SCYL3, MTR, KIF5B, TEX48, RAD51B, HIPK2, PTPRG, S100Z, FZD10, GALNT5, NRP1, NRF1, ITGA1, SESN1, PARVA, EPHA7, SEC14L1, MTSS1, FERRY3, KCNA10, ARHGEF10L, ZBTB16, CPM, TSHZ1, NLK, PGAP1, KYNU, TMEM267, AK5, EYA1, FNDC7, DCLK2, COL12A1, UQCRFS1, SCARB2, SMG9, PITPNC1, DDX55, PRPF18, ZFR, SERINC5, MEMO1, GPD2, TENM4, ANXA1, SLC13A4, DOK5, PTPRD, STAB2, SESN3, CYP26A1, BCORL1, GREB1, CAMK1G, TSHZ2, ZNF704, GRIN3A, MYO1B, NRG1, LSM3, VPS53, KIF2A, CHRNA9, PPP1R12A, CYLD, CTNNB1, TBL1X, ATP6V1G3, TSN, PDE4D, CFAP58, MPZL3, ITGB6, RGS17, PDHX, GABRG3, DENND2B, ADGRL2, HLF, HNRNPR, ABCA4, ACVR2A, ATP23, AGTR1, SLC5A3, TAL2, CBLN4, PDZRN3, DMD, FRMD6, DOCK2, CACUL1, C18orf21, EED, MED17, FOXC1, HS6ST3, KCNK1, PYM1, PXDC1, MAPKBP1, CMIP, CLSTN2, DEPTOR, RAI2, PIAS2, TAGAP, UFL1, MME, RPA4, DTNB, GRIA4, FEM1C, PPM1H, OLFML2B, HS6ST1, SLC5A8, LAMA4, KIRREL1, GGTLC1, ATG10, ARID1B, ADRA1D, EPHA4, RUNX2, SH2D4B, CHIC1, SEMA6D, LRRK2, MC4R, PHF21A, CORO1C, KCNRG, POU5F1B, NCK2, PFDN4, ATP10B, BDH1, ATRIP, CSNK2A3, TANC1, LPP, IPCEF1, PPP6R3, CCN2, IGFBP7, LYRM2, PDE5A, AUTS2, MYOF, SDHD, CKAP4, SUCLG2, RPAP3, RNF24, APCDD1, UACA, ARHGEF6, AK2, SDCBP, RHOH, PGM1, PHIP, ZNF621, RIPK2, PDCD6IP, GLI3, SYN3, COA7, PEX14, ARHGAP32, NRG3, ENTREP1, TRPS1, BAMBI, PITPNM3, C1orf21, ACTBL2, CDH5, RBM19, PARP6, ETV6, NCOA1, ARHGAP42, CACNA1C, CTDSPL, TRIM33, SOX17, CTDP1, PPP3CA, ANO1, PIK3R1, TLE2, CDYL2, SREBF2, SUGCT, OR2S2, ASAP2, PIK3CG, SPART, GOT2, SUDS3, DYNLRB2, PLXDC2, BTBD3, CHRM3, ARHGAP35, ANKS1B, RRM2B, PDE10A, MTMR2, OR4E2, LMX1A, SMARCA2, FAM180A, ASB1, PKD1L1, CDH22, MAT1A, LRRN1, ATF3, IFNGR1, DENND2A, XYLT1, ADK, NTRK2, TSPAN12, NCKAP5, CGNL1, TLCD4-RWDD3, MTMR8, CRIM1, CREB3, EFNA5, MTMR3, WNK1, PLXNA1, SAAL1, PYDC2, SH2D4A, TMCO5A, DCP2, DOCK4, KIF2B, NIBAN1, SNX14, VAPA, SLC9A4, CUL3, RPS6KC1, LRFN2, SASH1, OLA1, SSBP2, PICALM, ATXN1, HMCN1, TDRD3, DGUOK, LBH, GPRC5A, STON2, COX6C, RBPMS, ATOH7, CHL1, TTC7B, PPA2

Column: 13148_2024_1726_MOESM3_ESM.xls-Phase_I_hypo-DhMRs-Unnamed_7
Genes (401): GLCCI1, SFXN1, PLA2G4E, COBL, PIK3R6, GAL3ST3, NFKBIA, GBF1, SCARF2, KLHL32, YTHDC2, NKD1, TLCD3B, KAT8, LEMD3, GJD4, RETN, ZNF287, GORASP2, AGT, EMILIN2, SLC60A1, RPL10, MAP9, RPH3A, LINGO1, GPR35, EOGT, CAMKK1, CDCA2, ACAA2, CELF4, ZFYVE27, VIT, NDFIP2, ACTA1, PCDH15, UBAC1, WSCD1, RALYL, ABLIM2, CACNA2D2, SUGP2, LRRC72, CHRM4, UGT1A1, PDE9A, TRPM4, TRPM2, MYEOV, COL1A1, CDX4, SLC10A7, SLC24A2, SAXO6, EGR3, HRH1, PTGIS, MOCS2, ATP2B2, RET, GUSB, SPTLC1, OR10A3, LETM1, SALL3, DENND2C, ODF1, ATG16L1, CD163L1, NPAS2, ZNF148, ACTRT1, CPT2, TRMT1, ZNF354C, RCVRN, SPANXN4, PRKG1, SLC1A6, DAGLB, TCERG1L, RBFOX3, SRRM3, IFNAR2, LCMT2, IQSEC3, AIDA, LRMDA, PARP12, PTCHD4, UBXN10, PHACTR3, OGDHL, WFS1, CNRIP1, KCNG1, CEBPZOS, MARCO, FCN1, POMP, PPARA, PLXDC1, SDC1, SEMA6C, ADGRG5, ADCY1, COX20, FAM20C, MAP1B, HAPLN3, ANHX, PPFIA1, COL22A1, FAM193A, ZNF837, ARAP2, TMEM179, MSI2, NIBAN3, GRHPR, TAFA5, MSRA, PTBP2, WIPI2, MSMP, GRIN2B, FOXL1, PCDH7, LRRK1, MMD, GBX2, CBFA2T3, FBXL6, MGMT, CARS1, ZFP36L1, C8orf74, BHLHA15, EXPH5, FOXD2, ALPK2, TCF15, VRK1, MACROH2A2, CCDC82, GNMT, CLDN14, IRF8, PRPH2, SREBF1, INSIG1, HNRNPH1, YJU2B, OR2S2, H2AP, RAP1GAP2, RPL38, LGI2, TTC13, CATSPER4, DLX3, DMRTB1, GNG2, PLPPR5, GPBP1, CARD10, HS3ST4, ACTRT2, ZC3H12C, ZDHHC11, CRYBA2, ZNF664, EN2, TEX13B, MROH5, CARD14, CDH23, ZNF135, MED10, PEPD, SAMD4A, SFSWAP, PALM3, CACNB3, PLA2G15, SYT10, FZD8, TMEM187, NSG2, ADGRB3, STEAP4, NFAM1, DNAJC18, NAA38, SPIRE1, DHDH, NRP1, SOX1, MYL7, COL23A1, GPD2, GJA1, TMEM123, GOT2, INTU, GPR149, RALGPS2, PLA2G3, PANK3, PIN1, ARHGAP39, FSIP1, TTC14, KLHL6, RMI2, GPR26, TAPT1, VSTM5, CTTNBP2NL, DOCK4, VSTM2L, ARPC5L, TBC1D16, CORO1C, TMPRSS9, STPG2, MANF, ARPC3, ACADVL, NAP1L1, HM13, SHROOM2, CSRNP3, ZNF710, PODXL2, EIF2AK1, PINK1, CHGA, NR1D1, UGGT2, FSTL5, C2orf42, TMEM121, GLI2, KBTBD11, IL38, BEX1, MDGA1, DCSTAMP, KCNJ12, TEX46, SCAPER, CPNE3, BAHD1, PACRG, SIN3B, NGEF, NT5C3A, ID4, CITED1, C7orf25, C2CD5, CD300C, GTSF1L, MYO7A, TMEM132D, LSAMP, CAND2, GTF3C5, SCN5A, MAP1LC3C, BAGE3, GSDME, IRS2, SH3BP5, CDC7, SPACDR, KRIT1, PRR20D, ANKS4B, PPP2R2C, COL26A1, SI, C14orf132, ZFAND3, TPO, DIP2B, PCDH10, GDPD5, FBXO48, STARD3NL, SYNE2, BAHCC1, MEIS3, DNAJB9, PMP2, GOPC, IGLL5, IFT54, DDX31, KCNQ2, DAB2, TATDN2, ALDH3B2, SOST, EN1, WNT7A, TLE4, MCMDC2, MLLT1, RGS3, CLCNKB, IRX4, EIF3K, MT1B, OR6A2, COMTD1, MTR, ENGASE, KANSL2, CST7, WNT5A, CHRNA6, POM121L12, SEH1L, DPF3, PKD1L2, CCDC25, GOLGA6C, GULP1, MROH1, SMOX, MYL10, AADAT, C4orf33, NANOS1, PAX2, SSU72, MC5R, C16orf95, LHB, GALNT13, CBX4, MRPL39, HEPHL1, KLF6, GLIS1, CYP26B1, ETNPPL, CC2D1B, DIPK2A, OTOG, COL4A6, EDA2R, SEC61G, CDYL, TENT5C, ATP6AP2, TMEM131L, TNFSF14, PTPRN2, SMYD3, SCAF4, RUVBL1, LMO4, ZNF564, ZNF185, GSC, MSX1, ADRA2A, CTXN3, OSBP2, ZFHX4, PDLIM2, TRMU, ASB3, PPM1F, HTR3E, MKX, CHRNA7, SDK2, KRTAP5-5, BCL11B, TUFT1, H6PD, DISP3, SHD, NUP210, SHH, NCS1, DPF1, DSCAML1, INSIG2, CRABP1, ALX1, RADX, USP12, CCDC57, MTMR1, CACNA1C

Column: 13148_2024_1726_MOESM3_ESM.xls-Phase_II_hyper-DhMRs-Unnamed_7
Genes (365): PDE10A, IL12A, EXOC4, PLXNA2, RDH14, HNF1B, OR2K2, LUZP4, FBP2, TRIM33, AKT3, HAPLN2, ADORA3, CEBPD, DAB2IP, ZNF831, CTSE, GALR1, SPOCK2, ZIC5, TMEM114, SPON1, NTRK3, PPARGC1B, NAP1L1, PRKCB, NYAP2, GPRIN2, OTOF, ATG7, KIF26B, LAT, ADAMTSL3, PEA15, FRY, SNTG2, AXIN2, SYNE1, LPAR6, XCR1, NUF2, MYO16, BTG3, FAM241A, ELFN2, CYP2C9, MAOB, DNM3, NPRL3, MACROD2, ARSG, TBX15, TMC7, INSIG1, SIM1, CCDC125, TMEM132B, BTRC, NKAIN2, APCS, OR10J1, RGS13, TBC1D32, FAM135B, CD3E, KSR1, PLA2G4A, ARHGAP15, EAF1, DEDD, NALF1, PLD5, C1orf21, ANKRD50, DUSP10, DLX3, MAPK4, SLCO3A1, MB21D2, CDK12, SOWAHA, DCDC2, ZNF648, EEA1, EIF3M, MAPRE3, CNTN4, CAP2, PDE4D, SLC29A3, C1orf115, SREK1, TANC2, MACROH2A2, FGF10, TENT4A, ALK, STX6, PRMT8, RABGAP1L, MED24, LDAH, HLX, PRIM2, TRIO, CASK, CD55, SYT14, RAD51AP2, GPD2, TMEM178B, ESR1, RAB11FIP1, BICD1, PTGS2, RNPEP, C8orf34, LYZL1, UCHL5, GCKR, MPZ, DIAPH3, RAI14, PGA3, RAPGEF4, ZDHHC9, B3GALT2, GFRA1, PARVA, THAP9, ZBTB37, PDE8A, NUP35, DOP1B, ISX, ZNF281, CACNA1S, MUC16, SPACA1, KCTD3, IGFBP7, FIG4, MMP24, LYPD6, GRIK1, RAI2, NUP133, CFAP97D1, BDH1, NEUROD2, MAGEA4, CAPN8, STAC2, MAGEC2, ASTN1, PAPPA2, CPE, GPR155, ARMH3, MAP2K6, PKN2, RASAL2, ONECUT1, LYRM9, XYLT1, F13B, RBFOX1, ZNF213, TEX47, SPATS2L, B3GLCT, DNAJC10, OR11L1, WSB1, SP3, MTBP, PTPRT, SLC6A11, STIM2, CNTLN, GPR108, STMN1, COBL, ABCA5, DUSP4, GSG1L, RPAP2, VMA21, DACH1, ABHD17C, TCF7L1, GARIN6, ZFAT, ADARB1, HSPB8, GSDMB, TFEC, LRRC20, PCP4, URB2, PPCDC, HTR1A, TSPAN18, PRKCA, MICAL2, RRBP1, STAB2, DNAH14, CHST1, WSCD2, COL4A6, SLC30A3, H3-3A, CNKSR2, SCAMP3, SH3KBP1, HHAT, TOM1L1, MR1, TMEM161B, PTPRD, TRIL, ADGRL3, LHX8, SERPIND1, TCEAL2, ADAM11, RASA1, SLC4A1, ZMYM6, MAFB, SLC35B3, FGF12, SOX9, SNRPE, SPATS1, CORO2B, BTBD9, TNR, DDX18, EMP2, ZC4H2, CASR, C1orf87, SLC5A9, OPHN1, TBX3, PBX1, FAM9B, WDR64, POGK, KLHDC8A, PLXDC1, KRTAP19-8, AOX1, GPR139, RGS18, OR52K2, ANGPT1, TARBP1, C4orf33, LMX1A, HS3ST2, ATOH1, ADGRB3, NTNG2, NUFIP2, PRLR, ZFP69, S100A8, RGS3, CACNG2, IKZF3, OTUD4, VWC2L, SLITRK3, SNX17, DGAT2, RAPGEF2, THEM5, OR10K2, CPLX2, CCDC170, CENPVL1, RPRD1A, HPCAL1, SCARF2, MORF4L1, LYST, KLHL1, ST6GAL1, PDE2A, ZNF496, ANTXR1, PIP4K2B, PRCC, RBM43, RBPJ, LSM14A, CAVIN4, CENPF, KCNK1, SCAF11, COPS6, CT55, CRY1, CYP4F8, HIVEP1, ETV4, TNFSF18, TRAPPC9, WDSUB1, NPY4R, RBM19, FBXO15, SUDS3, GAR1, LRRN3, TLR5, ALKAL1, ABCC1, NSG1, NID1, IL19, TMCC2, ASB3, CDC14C, CDCA7, LRRC4C, SHISA4, LHX5, CDCA2, PIK3CG, BRINP3, ITLN1, NAV2, PCDH17, FZD2, TMEM135, ANKS1B, COL15A1, PTK7, FCRLB, RIGI, LGALSL, RPH3A, SDK1, SUSD4, LCA5, GPR161, DPP4, RGS1, CACNG4, BMPER, SRRM3, NOS1, CNTNAP5, STK3, PAX6, LIG4, WSCD1, OR2A14, NR5A2, DNAH11, PIPOX

Column: 13148_2024_1726_MOESM3_ESM.xls-Phase_II_hypo-DhMRs-Unnamed_7
Genes (392): GALM, MYO10, PPP3CA, RNF130, SPP2, C1orf198, MSI2, GJA10, TMEM220, NAPG, SCAMP1, TRIM62, LARS2, RCAN1, GREB1L, TSHZ2, GABRG3, CACNA1C, GALNT7, PTDSS1, SMARCAL1, NEDD4L, PTPRU, ZNF860, ZNF608, IQSEC1, MKI67, TWIST2, LYPD6, NPHP4, SESN3, GZMB, NEK7, LPAR6, PLPP3, ABI3BP, VAV3, RARB, KCNU1, LDLRAD4, ALDH1A3, ETS1, WBP2, IARS1, SERPINA1, IFT122, ADGRV1, ZNF532, ACTRT2, ASTN2, STOX2, CHST7, MICAL3, NTSR1, ITGA9, TRAF3IP2, TSC22D1, TRAPPC9, NFIB, PLA2G4E, PTK2, SQOR, SMOC2, ADAMTS2, FANCC, STON2, VWDE, APOBEC3A, DSCAML1, SYF2, PIK3R3, AKTIP, CARHSP1, GXYLT1, PTPRK, ARTN, COL15A1, AUTS2, SOCS5, GALNT14, GLI2, CASQ2, CDH23, CFAP46, SLC22A23, PTPRZ1, HDDC2, PLET1, CDON, DNASE1L1, KDM6B, DCLK1, GAS7, APP, CDH11, GALNT17, IPCEF1, DLD, PROK2, GLIS3, CTLA4, TENM2, SLIT3, SLC5A10, COL13A1, DACT2, FRG1, SLC39A10, TTC7A, VAPB, BDNF, HRH1, ZNF263, ZNF621, SFSWAP, PDLIM7, AMIGO2, KDR, STK35, TRPS1, LOXHD1, UBE2QL1, SBF2, MED13L, SFRP1, TMEM177, CACNA1B, LMO3, GRIN2B, CREB5, LARGE1, FAM194C, AP2M1, LDHD, TBCA, PLA2G6, SAMD5, PRICKLE2, ZBTB48, LARP6, OPRD1, SERINC2, SSPN, KLHL29, PCBD1, MRAS, GALNTL6, TMEM17, GNAQ, FAR2, SEMA5A, CASK, INHBB, RPL15, BCL6, ARID1B, TRMT44, USP3, SPRY1, CSMD1, ZNF217, VPS37C, FNDC8, PRKCE, RPN2, TLE4, DCANP1, DRD2, TBL1X, ABLIM1, CNOT2, ABCA1, IL1R2, PREB, NME8, MITF, ARL4C, SFRP5, FTO, KITLG, RALA, ALX4, KCTD12, RYBP, NPRL3, DYRK1A, MRPL28, WWOX, ATP8A2, COL4A2, BAMBI, TESMIN, GLG1, ZC3HAV1L, EDAR, HCN4, PPARG, KAZN, CYS1, BMP7, FOXG1, GGACT, PIK3R6, EIPR1, SLX4IP, EEIG1, RAB33B, ICE1, C5orf58, LRRC32, HDAC4, CORO1C, VSIR, FAM193A, NLGN1, ABRA, ST3GAL1, CTAGE1, KCNV1, DCLK2, ESPL1, RHOB, CLINT1, SLC2A7, UBE3C, FRMD4B, OPCML, FGFR2, FAM53A, MMP21, STK17A, SGCD, NEIL3, KMT5B, PARD3, ARHGAP25, TRIM71, ARHGEF3, CPNE3, MAP4, RASD1, CUX2, FAM50B, TENM4, PROZ, SMOX, ASAP1, JAG1, RAD51B, UXS1, CDH5, AKAP19, PRPF40A, PKN3, DTNB, GREB1, MCTP2, DACT1, PALM2AKAP2, TMEM131L, FOXJ1, LAMA1, NAT10, FOXI1, TACC1, SALL3, KLF11, BACH2, SLC35F3, USP47, DNAI2, SPPL3, DAB1, ANO1, MYOF, TGIF1, ZNF354C, VASH2, PTPRG, SENP7, TFEB, SLC22A5, EGFR, CEP41, BCAR3, BMPER, ABHD6, FZD1, SCART1, ARID5B, RNF216, SMPD3, GLRX3, CBY2, TMEM74, RNF144A, UBAP1, KIF26B, LITAF, NRG1, FOXC1, PDZD8, C10orf90, TLCD4-RWDD3, ALLC, MYT1L, ADAMTS8, MX2, KCTD1, MTHFD1L, SPRY4, WNT7B, GRHL1, FREM1, SCRT2, CLEC1A, NKX6-2, SHTN1, PTPRE, DUSP18, LYZL2, MFAP2, PRR5L, PDE4DIP, DNAH9, CNN3, KIAA1755, NTN1, LRRC30, NTRK2, SHROOM2, COMMD9, CTRB2, KCNC4, SLC12A8, BMPR1B, IRS2, GRAMD1B, RBMS1, BCL11B, SORCS2, COG3, AIFM2, CZIB, PCMTD1, DLGAP1, UACA, FMNL2, NEK2, VAPA, ZXDC, ATOSA, LRRC75B, NPAS2, TGFBR1, ADCY5, CELF4, LPP, PDZRN3, NR3C2, TCF7L2, PIK3R1, CDK6, RORB, CAMTA1, SORBS2, AGXT, TPD52L1, MEX3C, PICALM, AFAP1, HS6ST1, CHCHD3, MAP3K7CL, CXCL12, TMPRSS2, ARHGAP42, CDHR1, RCN2, VIT, CNOT6L, G6PC2, ENOX1, CHGA, CCSER2, SLC44A1, PARD3B, SLC6A6, CSRNP3, ATP2C2, XPNPEP1, ADAM12

Column: 13148_2024_1726_MOESM3_ESM.xls-Phase_III_hyper-DhMRs-Unnamed_7
Genes (378): DICER1, BNIP2, DEFB136, TRIM36, DUSP22, TPI1, HSPB1, MRPL38, COLEC12, NKX6-2, MYL6, GRID1, ICOS, EDIL3, MAN1A1, RAB29, MAP3K10, KLF6, CEBPE, PLXNA4, FASLG, PPP1R12A, TUBGCP3, INSYN1, EXO1, RGS1, MYO10, TMEM273, GRK1, MARCHF11, SH2B3, EBF3, HOXA5, IL6ST, CLDN10, SLC22A2, ARID5B, TCERG1L, AGAP1, GYPC, USP25, EGFLAM, SMAD7, RNF112, CDH12, SOX1, FLNA, AK7, FAM151B, AGPAT4, ATRX, SHE, PCDH7, SOX21, MTSS1, LHX1, KIF19, C11orf91, KCNA10, GHITM, DUSP10, NEK6, ZNF385D, CLEC9A, STK32C, CPA3, CHRDL2, GSX2, ARHGAP15, QSOX2, PDE4B, SPTBN2, SNX13, MTCL1, MITF, NOD1, SGCD, CORO1C, IRGM, SMYD3, RAPGEF1, ROR2, DHRS12, ZNF433, CWH43, NCAM1, FGF3, MYO15B, SIX4, WDR36, CYTH1, NTM, RAPGEF2, LURAP1L, CREG1, FYN, MAP3K4, ADAMTS3, FUNDC2, NTRK3, RIPOR1, CARTPT, FRG1, CHD7, DYSF, LOXHD1, FAT1, SMG6, ZSCAN30, SPTLC2, PREX1, CDCA7L, RTTN, MARK3, BMP6, HJURP, PDZRN3, CASS4, SMOC1, SSR2, LAYN, WEE1, GARIN1B, GATB, CTDP1, TTC8, RGS7BP, WDR31, PDYN, CTAGE1, ZCCHC18, PARVB, HDGFL2, GPER1, LRRC40, CFAP97D1, QKI, DAPK1, DRAM1, MARCHF3, RUNX1T1, ZNF324, JAML, CLDN23, KCNQ3, OCA2, KCNJ15, MGMT, IRF4, PRSS38, PRKCH, PPARA, MYO1E, NUDT16, NAT10, SPARC, UBE2QL1, GMCL1, STAT1, PPARGC1B, KIF22, SLC43A2, CAMK2B, KCNV1, SULT1B1, SMOC2, SLAMF7, GPBAR1, COBL, WWC2, SMAD3, CAMK1G, SMIM3, RPS6KA2, SPOCK3, SDC4, FANK1, GRAMD2A, KCNMB1, ZKSCAN8, TBX19, LLGL1, CLEC2D, PPP1R16B, OTOF, CHST2, ALPP, IKZF1, CSMD1, MYBL2, CNPPD1, RAB11A, CTBP1, TNIP3, BCOR, CDRT15L2, EXT1, KIF26B, ZNF527, SHANK2, SMG9, ADI1, SRGAP3, RHOU, TAFA5, CLASP1, FAM9C, BCL11B, COL6A2, PNRC1, SULF2, BMPR1B, PRMT2, NCALD, ZC3HC1, TBC1D22A, SLC6A18, FAM135B, RHOB, BCL9L, NPTX2, TPRA1, SPATA19, MUC4, ECE2, TOX2, TIMP4, TRAFD1, COL4A1, MKKS, LPCAT1, SPATA18, STK33, LY9, COL4A2, KIF2A, RRAS2, CD47, KPNA4, MRPS30, EIF4E, EN1, PRR20E, LGMN, WDSUB1, DUSP16, LYRM1, RGS3, STK16, IRX1, APBB1IP, MYLK, TRPS1, SLC2A9, PLXNA2, IL19, FBH1, TRPM1, EEPD1, SUGCT, NKAIN2, CLCN5, MAN1C1, YTHDF3, MARCO, PCDH17, PLEKHG1, UHRF2, RASGRF1, KCTD18, SERPINA1, ASAP2, IER5L, STXBP6, DPF1, ACTL7B, ZBTB38, CSF3R, GEMIN8, CD200R1L, FER1L6, PKNOX1, BBS10, CLEC1A, ETV7, KCNK9, TUFT1, OSTF1, PPIH, TSPYL5, ZNF718, SALL3, TUBGCP6, CAPN13, PDE4DIP, FBXL4, LYN, METTL21C, PLCL2, ADARB2, TNS3, FSTL5, NTPCR, SLC30A9, PEX11B, ARHGAP22, MATK, UBN1, SPRTN, EEF1A2, OR2Y1, KLF9, RAB6B, ABCB9, DDR2, SLN, OPALIN, TNFRSF1B, ASPSCR1, TENT5C, SLC26A4, AATF, HILPDA, CNIH1, BCAP29, KCNH1, MKI67, TP53TG3B, RECK, PLSCR4, DGCR8, BLNK, ITPKC, PRKCE, DOCK2, RUBCNL, CRTAM, ZNF618, TMEM87B, LTA4H, ALCAM, SLCO4C1, ALX4, C10orf53, SEC61G, ABCB5, STK17A, MC4R, ATP1A3, TMPRSS2, TRIM29, TTC34, CS, FAT2, DDO, WDHD1, FCHO1, RCVRN, DCBLD2, NEUROG3, CREG2, SPOP, GSTM3, CIDEA, VPS41, SLC47A1, RPE, ADCY7, RELA, S100Z, RBFOX1, SH3BP5L, ATE1, FNDC1, MED15, P2RY12, KRTAP10-6, COPS8

Column: 13148_2024_1726_MOESM3_ESM.xls-Phase_III_hypo-DhMRs-Unnamed_7
Genes (395): NPNT, MBNL3, MUC20, PLAAT1, DMTF1, SERPINB8, RNF217, CLCA2, MYO6, SUDS3, LCLAT1, GPAT3, RGSL1, CD2AP, ASPH, COMMD10, TMC7, PGM2L1, SPTSSA, DCAF6, GABRG3, DDX18, RNF7, ICOS, TRPM3, MINAR1, PDE4D, GOLT1A, POU3F4, MAGI2, PNLIPRP3, ANKS1B, KIAA1614, TBL1XR1, HHAT, HDHD2, CACNB2, ACOT9, PTBP2, RAB28, ZNF516, LDHAL6B, C1orf115, C1GALT1, SOX9, EFEMP1, NFIA, ITPKB, SPDL1, FAM216B, PTPRT, CHD6, PTPRA, SCGB3A2, NDUFA13, EDN3, PTER, NOS1AP, SYT13, HNF1B, RASSF3, ANKRD44, TRAK2, NFE2L3, LRRTM3, RSPO3, KLHL25, SHROOM2, HACD2, RIMS2, EPHA4, C2orf76, SOX4, TMEM178A, ITM2A, AUTS2, PROM1, SH2D1B, ZDHHC14, CSRP3, MAP2K6, SIPA1L2, CAPN3, ARHGAP23, HNRNPD, TRIM58, DGKE, AFF3, RBFOX1, TTC39C, ADGRL4, CNTN3, NPFFR1, ROBO2, NEK10, ARL5C, NCAM1, XPNPEP1, EPC2, NEGR1, FMO5, ZPLD1, ENSA, GGTA1, DUSP10, OR2AE1, ERG, ASB18, ADCY5, FZD8, TACR3, SLC24A2, KCNAB1, MTMR11, IL16, NRG2, ASB15, MYO5A, TBCE, MRRF, HHIPL2, HHLA1, FAM81B, PIK3IP1, KCTD16, FLOT2, BRINP2, RGS7, RAI2, DAB1, SHOC1, ZNF507, ATRN, EPHA3, WIPF1, RBM24, TRPC7, HTR1E, OPCML, OTUD7B, MUC2, ADCY8, GTF2E1, SPRED1, SMIM21, LYSMD1, SLITRK1, ENPEP, SOS1, TAC1, MARK1, SHISA9, FGF13, GPATCH2, SIK2, SYT10, DDX6, IDO2, KIF26B, GCNT3, SEMA3D, ARL8A, HS3ST1, LY86, FHL2, VCX, ARHGAP6, TSLIG3A, NAALADL2, RNF32, CDK12, CADPS2, TGM3, TTLL6, COL8A1, B3GAT2, TBX3, SPHKAP, ITGAM, SPAG16, VSTM2A, LNX1, KCND2, ETV3, HDAC9, DTNB, PCDH15, NEUROD2, NDUFC1, PAPPA2, TENM3, ACVR2A, CNTNAP2, STXBP3, DRP2, PTPRD, PDZRN3, SCAMP1, DIPK1A, CD109, ECRG4, MTUS1, NEUROG3, OLIG1, FAT1, LEKR1, SPRED2, CADM2, LIMCH1, TFAP2A, SPACA3, MAPK4, RRP15, BRINP3, PRRX1, RFC3, FRG1, GOLGA7, KIFAP3, GET1, HIF3A, SLC25A3, TP53TG3, DUSP26, SMAD5, AIMP1, COL6A3, PEX14, CHD1L, ANKRD55, COQ8A, SCML2, FER, FREM2, RAB4A, TENT5C, PIK3C2G, KRTAP11-1, B3GALT2, ETV4, ACP6, CCDC196, PIAS1, CENPF, BRD8, VEGFD, IL7, KCTD3, NMBR, SNTB1, GBE1, RBBP5, XYLT1, SKOR2, POU2F1, TNNI3K, CWC22, NELL2, MBNL2, NUF2, APP, TAFA1, LCE3E, ANO10, CYP26B1, LPP, LRRC66, NUAK1, GNB5, PRKN, B3GALT5, NRSN1, DCLK2, RRAGB, C1orf21, ACSBG2, KIAA0232, XPR1, PRMT8, TRAM1L1, PPP1R9A, RPS6KC1, IL1RAPL1, ARL6IP6, KBTBD8, STXBP6, KCNT2, KAZN, PIN4, MS4A5, SPOPL, KCNC2, GYPA, C1orf87, TIMD4, PXDNL, CAMK2D, ANKRD30A, RASAL2, HS6ST3, TMEM117, KCNC1, CSF1R, ATF3, NAV2, CFAP418, CALB1, ADGRL3, DMRTA2, SNX16, FIG4, DESI2, ZFPM2, C16orf82, SLC1A3, VTCN1, MYCN, ZBTB14, EBF1, AK5, ATP2A2, SUPT20H, SMAD7, LLPH, CACNB4, TMEM132B, EGR3, VAV3, TBC1D9, IGFBP7, TXNDC2, POU5F2, HROB, EFNA5, PLA2G4A, EVA1A, ETAA1, PASD1, GRIP1, ZSCAN30, ANKRD33B, KHDRBS2, GNA14, GPC4, DLG2, WDR19, SLC38A4, TMEM38B, ZC3H12B, STK39, OR56B1, CHMP4C, KCTD12, SIM1, P4HA1, LRRN2, PGRMC2, UBR3, FXYD4, UNC5D, GLDC, MSH6, NAF1, JADE3, RUNX1T1, MGAM, NEDD9, DNAJC24, TTC13, KLF9, KIAA1217, GCA, SPATA19, TENM4, BMERB1, THEM4, SCHIP1, KMT2C, FGF12, PLXNC1, CFHR5, PATJ, PELI1, SLIT2, ALMS1, ETNK2, KRT20, BRINP1, UNC13C, TAFA2, CBLL2, NRN1, ERCC4, PCDH9, ARL4A

Column: 13148_2024_1726_MOESM4_ESM.xls-Phase_I_hyper-DMRs-Unnamed_7
Genes (126): TNFSF15, CMKLR1, FMN2, SUV39H2, TEX29, DRC2, NRG3, RUBCNL, RGS3, COX7A2, SMIM10L2B, RERGL, PALLD, CYP2D7, DYNLRB2, KLF4, CHST13, ARID1B, DCAF12L1, GOLPH3, HAND1, TMEM123, RGS12, SGK1, SEMA6D, RHOU, RIMS1, ZNF226, VXN, REG3G, CBLL2, BDH1, OSTF1, FSTL5, PSD3, BASP1, LRFN2, PRODH2, UBXN8, C1QB, QKI, ADAR, SRC, SHISAL1, ALOX15, CFAP46, KCNN3, PIK3C2G, GREB1, APBB2, UNC5D, MYLIP, SYCE1, CEP57L1, PDZRN3, THOC1, PREX1, SPACA9, CFAP74, RMDN2, ANXA1, PTPRG, LRRC32, GNG12, SLC7A14, CREG2, METTL16, RPS20, ATP5MC3, FGD1, CD109, UNK, LIMS1, ANGPT1, SARDH, ZNF660, XIAP, TTC33, CFHR2, TXNRD1, DCAF15, PLET1, CACNA1C, DAB1, NEUROD2, GPATCH8, TNNI3K, CFL2, ITGB2, GRHL3, DHX37, ARMH3, GLRX3, TFEC, LRFN5, BUD13, NUP210L, MCTS2, LRRTM4, SCGB3A1, BRCA2, CD2AP, AUTS2, GPR21, MOBP, MAN2B2, WDR45B, ASNSD1, CXXC4, C18orf21, RBM6, MRPS30, PIN1, CEP290, CNTNAP5, DPP10, CPXCR1, TM2D3, CAPZA2, MSX1, TPK1, XPNPEP1, PRR32, ARHGAP8, FAM174B, ST3GAL2

Column: 13148_2024_1726_MOESM4_ESM.xls-Phase_I_hypo-DMRs-Unnamed_7
Genes (388): PRSS23, YIPF5, HS6ST1, LPP, DNER, PRKDC, ACACB, CER1, SLC9A1, MCM5, MRPL19, FGF4, PI16, RFC3, CDH13, UVRAG, MROH5, NUP133, ZNF536, CTAG1B, FOCAD, PRRC2C, IRF2BPL, OVCH2, IFT43, IL1RAPL2, WHRN, SBF2, SMIM20, EVI2A, EDN3, TWIST2, STIMATE-MUSTN1, MBD5, STK33, KRT77, RPS7, TFAP2C, CBLB, C11orf91, INSYN2A, FRY, F3, E2F3, KIF26B, CDH4, USP12, SLAMF6, CDC42BPB, CIMIP4, TBC1D21, MKI67, UPP2, TBL1XR1, THBS2, MYO7A, WFS1, MYO5B, KCNE1, SYT16, CA10, BAGE, MAT2B, FBXO48, SUMF1, FOXL1, CDH7, RWDD1, LILRB4, INPP4B, TMEM132D, PICK1, LRATD1, VIL1, EIF4E, C1QL3, MSRB3, ZFP30, SYNDIG1, MTCL2, TPRA1, PYGM, STEAP3, TTC39B, BRINP3, TPTE, WNT4, MARCHF8, CTNNA2, RUNX2, PDE9A, MEGF11, KIF21B, ATP8A2, SH3RF2, LOXHD1, MARCHF6, SLC12A3, RASD1, TNS3, ITGA8, REG3G, VRK1, MAPKAPK3, DLG1, AK2, SHB, PLA2G10, ACTL7B, ARFGEF2, BOD1, STXBP6, OSBP2, AKAP13, CNGA2, TRMT5, OLIG3, SPMIP5, DAB2IP, GOLM1, CELF4, FRG1, MYO1E, MGST2, SLC44A3, ANKRD30BL, GNGT2, NSD1, SCAPER, LNX1, BPIFB6, CDH5, TBXAS1, ANKRD17, HDAC1, MTMR7, PDE4DIP, RETREG1, RGS3, COL14A1, OR6B1, NUP35, CDH18, FGF14, ATP8B1, GMEB1, PRKAB1, GABRG3, NINL, SPRING1, HYCC1, CACNA1S, KIF26A, KIF2A, TBCEL, C11orf16, ZBTB10, CEBPD, AQP7, MVK, LGALSL, CACNA2D2, ISL2, C2CD4B, RYR3, CACNG3, TTC23L, PRKCH, NRDE2, CASP9, DISC1, HSP90AA1, SHCBP1L, ECHDC3, C11orf96, EOMES, ERCC6L2, IKZF3, CDC42EP4, PLPPR1, ARL4C, RYR1, ELF3, LITAF, ZSWIM2, HIF1AN, SLC12A4, HINT3, PLEKHA1, GALNTL6, SLC25A42, EFNA5, RGS6, PLEKHG5, SDK2, TBX18, CSMD1, KIRREL3, RUVBL1, MGMT, BTBD7, DLK1, FAM222A, PLEKHG7, DOCK2, TNP1, CNTN3, RBFOX1, AFF3, PLG, CENPC, RIN3, CRB1, DNM3, FHIT, GREM1, ECSCR, NRXN3, TRIML2, CES5A, MYO18A, ADCYAP1R1, COBL, PVALB, HDGFL1, ENDOG, BEAN1, PTPRS, SNCAIP, CCN6, MBTPS1, SMU1, HUS1B, SUV39H1, MAP4K4, CRISPLD2, DYNC2I1, PRKAG3, ZNF557, PLPP4, MAP2K3, ACTL8, RALY, UBXN10, RORA, CEACAM4, CPXM2, CTBP2, KCNU1, XKR6, INO80, SLC29A3, KHDRBS2, TJP1, COL22A1, NR2E3, PLXNA2, NPC1L1, C8orf48, IKZF1, SH2D1A, PAPPA2, C3orf80, OAT, ZPLD1, CLPS, PRPF18, RUBCN, ZNF703, MYT1L, CFAP44, TMPRSS6, CCR1, PBX3, NPY4R, CHRNB4, GALNT15, EEPD1, MYH7B, PRELID2, RGR, VWC2, SUSD1, COL4A1, CARS1, SH3TC2, CLDN23, SERPINA4, SLC4A3, SEPTIN6, RGS9, LANCL2, CWF19L2, RAB11A, ULK4, TMEM115, NPPB, CEMIP2, AOAH, KLF4, ACSF3, CXCL12, PLEKHA6, DNMT3A, GPR45, NRP2, KLF6, UBAP1L, CCL25, USP6NL, FGF18, KATNIP, SOD2, ZFAND2A, GADL1, DNAH3, CBLN2, CASK, ANO6, WDR27, SNRNP200, HDC, F11, TEX13A, CTIF, RHOBTB1, VIP, LINGO1, FAM180B, SLC6A12, CLPX, WIPI1, KCND3, HNMT, DGKG, GRIA1, SHF, TRPV5, IRX2, DPP6, CSMD2, C16orf82, CDH11, BANF2, IRX3, DYSF, OPCML, FOXB2, RPL29, ATP2B3, SLC10A2, MCC, PRIM2, DCTD, SORBS2, MAF, ABCC6, FN1, SLC1A3, EZH1, C5orf15, OR2S2, KLHL1, CNIH3, PBX1, TTN, NR4A3, MSH2, SH3GL3, CALD1, TGFBR2, KIF12, IRX1, BRWD3, NTAQ1, FOXD2, STARD9, UNC5D, TMPRSS9, ABI3BP, PSMD7, SIPA1L3, OR5D13, UBE3C, ACKR2, C6, PLEKHD1, HS3ST5

Column: 13148_2024_1726_MOESM4_ESM.xls-Phase_II_hyper-DMRs-Unnamed_7
Genes (411): ZNF687, GALR1, CDK12, GATA4, CD84, PDGFRA, ACKR3, RCOR3, SCNN1B, OSR1, SCD5, RHOU, SYNPR, LHX8, THSD4, BCR, MYO18A, IL10, SPATA46, EPHB1, PIK3R1, ATOH1, OLFML2B, TSPYL5, EGFR, TRAF4, TPTE, SOX11, FAT3, SH3BP1, GALR2, RASGRF1, CBLN4, NAA20, HMX1, ASCL1, CYYR1, DYNC1I1, SLC35F4, GLIS1, CD38, TSPAN14, CSMD1, GRM1, QSOX1, FOXB1, DRGX, RBP5, SNTG1, HS3ST4, RPS14, ARHGAP23, PCDHAC1, CSMD2, LGR6, COLGALT2, GPRC5B, RUMY4, GRIK4, SLC22A3, CITED1, SV2A, FBLN1, RPS6KC1, TUBB6, SNAP25, CDCP1, DLX2, SOX14, PKP1, SHOX2, VSTM2B, DLGAP4, CALCA, FGFRL1, LSM4, LAMA1, CLTCL1, FNDC1, CHRNB2, KCNA4, SYNDIG1, ANKRD13B, ISCA2, REEP1, CDH18, PCNX2, GRIN2B, GRAMD1B, FGF9, NPBWR1, ATG4D, FGF14, BCL11B, TBXT, PTPN14, KIRREL1, DAGLA, AGTPBP1, GRIA2, LRSAM1, BUD13, GALNT17, CAV2, SPON1, TAFA5, UBQLN4, FAT4, KCNE3, BCL6, CRMP1, NKX2-6, CTCFL, SAMD3, RIPPLY2, SLCO3A1, GABBR2, CA4, CDX2, GAD2, NPIPA1, HBM, MARCHF1, AMDHD2, SMAD2, SLC34A2, LEPR, BRINP3, UBAP1L, GABRA4, DOK5, SH3BP4, THRA, MICAL3, PRRC2B, BEST4, PTGDR, SHQ1, CNPY1, PRKCH, BHLHE23, CHRM2, HTR1A, ANKRD45, SYT2, TBX5, DOCK10, RAB17, BTG3, NUAK2, ALX4, NOTUM, KAZN, COP1, INSM1, LHX4, SRXN1, PCDH10, DOCK4, SV2C, PLXNA2, RHBG, CARTPT, NFASC, TAC1, PREX2, ITPKA, PAPPA2, SARM1, GREM1, OR1F1, SLC35F1, MCM5, NFIX, CCNE1, SLC2A2, PARP8, DKK3, SLC30A1, CCDC181, MARCKS, SLC2A9, STXBP6, FLI1, PRDM13, DGKZ, KCNN2, SLIT2, TLR5, SESN1, CIMIP1, LITAF, NID1, LRP1B, KCNK12, TRIM2, ATOH8, STARD8, ACTR3B, PRKCB, PAX9, BDNF, CA10, KCNN3, KLF6, RAB28, ATP6V0C, FERD3L, ISL1, ZFP64, TPO, HTR5A, WSB1, EEPD1, C11orf16, FOXN1, FZD2, SOX1, KLHDC8A, MAPKAPK3, PCDH18, GPR149, PRDM12, PTK7, EGR3, TRIM66, CRCT1, FRMD3, CDO1, UNC5D, RGMA, PLXDC1, CASR, SALL3, HAND1, GJD2, ADCYAP1, HOXA9, CAPN8, FAM89A, MPZ, SYT10, ABO, GRM7, DAB1, SH3BGRL, ZIC5, CCN5, SHB, C1orf53, DCAF8, G6PC2, C3orf80, TRIM8, NRXN1, CNGA3, KRT5, NKX2-2, MAP1B, GFI1, EBF2, LASP1, PLXNA1, RBM19, MBNL2, SMYD2, PDGFRL, ADCYAP1R1, ZNF648, SEPTIN3, DEUP1, RBFOX1, APC, SERPINB8, MRPL37, SEPTIN9, SRCIN1, AUTS2, COL24A1, AFAP1L1, SLC22A23, FAM78B, RSPO2, NMBR, PARP1, CFHR4, ZNF496, CAMTA1, TIMM22, FEZ1, FEZF2, DNM3, PYDC1, HOPX, OLIG2, DUSP10, ITGA11, CACNA1D, LHX5, PAX6, MYH11, CHST1, IRX1, BMP2, EMILIN3, RHCG, SSBP3, HOXB13, CTDP1, ADAM11, SLC6A1, SFRP1, DMRTB1, NKX2-3, LASP1NB, ATP2B4, MRC2, PGM1, KIZ, PHYHIP, NELFCD, UTP25, CSNK1E, NOCT, SYT6, TNR, NEUROD2, ARL4C, CLEC16A, NEFL, PDE1C, WDR5, FAM20A, CACNA1B, BMERB1, AKAIN1, KSR1, LHX9, CHRNA1, NR5A2, RAB4A, MYEOV, PAK4, ST8SIA5, ARF1, MKX, KCNH7, IGFBP5, METTL9, SKOR2, EN2, WWC3, RYR2, ALX1, ZNF536, GYPC, NES, TNS3, SERPINA12, PAX1, MIXL1, IQCJ, LAMA2, MAML3, ADAP2, PIP4K2B, MSI2, SHISA4, HS3ST1, NMNAT2, POU4F1, CD4, TRPM3, GALNT2, NPY, RCSD1, TCF24, ZNF462, NPTX2, CPA1, TRABD2B, GLDN, ABCC1, CABIN1, ONECUT2, ARPC2, SLC46A1, WT1, MACROH2A1, KIF21B, GDF10, TACC1, RASSF5, LHX1, CD300LG, FEV, LAMP5, PROKR2, PDX1, LAYN, NAV1, BTG2, IGF2, RGS7, SEMA5B, TBX18, KIF26B, PLA2G4A, TEDDM1, CACNA1G, CD1D

Column: 13148_2024_1726_MOESM4_ESM.xls-Phase_II_hypo-DMRs-Unnamed_7
Genes (370): CARTPT, DIP2B, TEX29, C11orf87, SDR16C5, TLE4, SPP2, P3H2, MPHOSPH6, TSNARE1, LIPG, MTHFD1L, GSE1, BCO1, PIEZO2, PEX14, ARRDC3, SCMH1, RSPH1, KRT1, FOXD2, B4GALNT3, CBFA2T3, PCSK2, TUSC3, MLKL, RNF139, GRID1, SLCO4A1, ULK4, ZNF404, SIPA1L3, STN1, TSPAN9, KBTBD8, CCL1, EXOC2, ST6GAL2, DCT, KEAP1, IGF1R, NPAS3, OCA2, SLC60A2, SHOX2, ZNF703, PLPPR1, THBS1, NRN1, KAZN, PHACTR3, CDK14, UHRF2, BMP7, BUD13, STK35, MARCHF3, TMEM92, LDAH, IGFBP7, SLC22A11, SLC1A4, NTF3, CEP164, ATIC, CDKAL1, HEMGN, AGTPBP1, BCL2, GSG1L, CPNE1, LMNB1, PARP12, MLPH, DISP3, IQCK, SMIM10, KRT20, FGFBP1, IRF1, WNT11, KCNU1, CCDC30, CMKLR1, PKDCC, CCNY, GPR26, GNPNAT1, RET, MAD1L1, CLDN23, UTP25, VPREB1, PITPNM3, RNF17, PROK2, TMEM215, DYRK1A, NECTIN1, OPCML, TMEM117, PPID, PELI2, PPP1R17, TMEM18, RAB11FIP1, SEPTIN9, GALR1, ARHGAP12, ONECUT1, RPS16, COL22A1, PIP4K2A, NLRC5, APOH, TENM4, ADCYAP1R1, TGM7, RMI2, GNA12, SNX20, C14orf180, AJAP1, ATP13A3, RIMBP2, MUC13, CSMD2, PTH1R, SGIP1, SLC25A33, BIRC7, ADGRG5, SLC38A7, DLGAP2, MDFIC, LBH, DYNLRB2, ARB2A, MOCOS, SPMIP4, KRTAP13-4, EPHB1, CCND1, ZNF462, SNX19, EPS15L1, TMEM135, PARD3, KRT38, ASB7, TNFSF15, TESMIN, PRKN, KCNC3, FOXB2, SNRPC, CSTA, EIF4A2, ARNT2, HIVEP3, ST3GAL1, RTCB, DTX1, JPH3, CSTF2T, FOXL1, MGMT, ATP9B, BAIAP2, SLC2A1, EPHB6, DOK5, CLIC6, SCN5A, CACNA1A, ETV7, SH3BGRL, SMG6, PBX3, RTL10, CBLN4, GRXCR1, MTURN, SH2D4B, NPVF, CEP290, GABRB3, CBLN1, ARL15, TAF12, KLHL29, AP1S2, NEK5, FHIT, LRRC74A, SMAD2, UBE2E2, LRFN3, SLC4A1, SLC35F3, VOPP1, TACC2, PTDSS2, JAKMIP3, SHQ1, KCNK9, TJP1, KCNK10, SALL3, QDPR, SHROOM2, ADGRD1, CFAP20DC, CCNDBP1, ZBTB7C, ALK, ME2, DDX53, COPS8, RUBCNL, SYTL3, KLHDC4, COL4A1, ANO3, C7orf25, PJA1, N4BP1, ETV1, SLC7A1, TOX2, TOX, MSX2, OR51E1, OSM, NLRP4, UNC5D, NCMAP, MYLK3, IL18R1, ISLR2, SEC14L5, TMEM260, KLF4, UBE3C, VPS13C, SOX14, ENGASE, DMRT2, ARX, ANKMY1, CYTIP, FLT1, ZNF423, ABCG8, PCBP3, AKTIP, KLF10, PDIA6, GPR83, PPP2R2A, CCDC112, FAM135B, HM13, CLCF1, TTLL5, ASXL3, CDK17, OPRK1, SLC35D2, TMEM132D, SGCD, SENP2, RBM19, PDE11A, GPHN, NCKAP5, PHF8, FABP6, RBPJ, LMNTD1, CRIP1, ADAMTS14, ESR1, ANKS1A, HECW2, FRMD4A, TMED8, POLR2M, ZNF608, PACSIN2, PRR32, MYT1L, SORL1, GRK5, PRDM16, IGFL3, SCFD1, HTR3E, CSMD1, TBX5, TBC1D22A, DNER, ADCK1, GJD2, SLC16A13, GAPDHS, RAD51AP2, ALLC, PRSS54, DLG2, RPS6KA2, CREB5, KCNIP3, SHH, CFAP144, CST5, MBNL2, CCNE1, RNF146, DHRS12, CDH4, RIC3, CDH5, SLC7A8, GFPT2, CDH13, GSC, CCDC102B, FBN1, AUTS2, SBNO2, PRPF18, ZNF519, RREB1, GAS7, PCDH18, MYOG, SEMA6A, KNOP1, FAM174B, SCML4, RPS20, PDE1C, MAF, LGALS13, GPC5, CDHR2, DOP1B, TSPAN18, INPP5J, PRKCB, FBXL7, GPAT4, CST7, DPP6, IQSEC2, RANBP10, SHISA6, LGALS7B, SORCS3, PPP2R2B, CNEP1R1, USP22, LFNG, HS6ST3, CD300LB, HDGFL1, TAF4B, NCOA1, PDCD6IP
